Paper: PMC9218871
Gene lists read by software from the paper's tables and supplementary files (Rummagene). Names were converted to human gene symbols, whatever the organism studied; row order is not kept.

Column: DataSheet1.docx-1-Loci
Caption: Click here for additional data file
Genes (5): HLA-C, HLA-DQB1, HLA-DRB1, HLA-B, HLA-A
